Paper: PMC4221119
Source: Rummagene, which extracts columns of genes from supplementary tables. Genes are given as human symbols even where the study used another organism, and not in the table's order.

Column: btu508.nxml--Gene
Caption: the discovery of any of these genes (STRING v9.0). The results are summarized in **Table 1**  List of 19 genes discovered during the year 2012 and for which a disease-causing mutation was listed in HGMDCHMP1ANMNAT1CEP135KLHL3THRATMEM5DDOSTPNPT1DPM2PACS1ADARCABP2DSTVPS37AHOXC13KANSL1GUCY2CPFN1CHD8
Genes (19): ADAR CABP2 CEP135 CHD8 CHMP1A DDOST DPM2 DST GUCY2C HOXC13 KANSL1 KLHL3 NMNAT1 PACS1 PFN1 PNPT1 RXYLT1 THRA VPS37A
